Paper: PMC7771059
Gene lists read by software from the paper's tables and supplementary files (Rummagene). Names were converted to human gene symbols, whatever the organism studied; row order is not kept.

Column: 12864_2020_Article_7282.nxml--Gene
Caption: In multivariate genome wide association study (MGAS) [13, 20], the top SNP hit is rs769**4**  The top 10 FDR corrected genes identified by MGAS in 8 subcortical ROIsAPOETOMM40APOC1LAMA1XYLBHSD17B7P2NPEPL1OR5B2MIR7160CYP24A1
Genes (8): APOC1, APOE, CYP24A1, LAMA1, NPEPL1, OR5B2, TOMM40, XYLB
